Paper: PMC3977870
Gene lists read by software from the paper's tables and supplementary files (Rummagene). Names were converted to human gene symbols, whatever the organism studied; row order is not kept.

Column: pone.0093498.pdf-2-Gene_symbol
Genes (17): NLRC5, SERPINB3, APOL6, ERP27, CEACAM1, BCL3, KCNJ10, CFI, TNFRSF6B, SOCS3, DTX3L, CIITA, SERPINB4, LYPD1, PARP9, APOL3, SERPINA3
